Source: Rummagene, which extracts columns of genes from supplementary tables. Genes are given as human symbols even where the study used another organism, and not in the table's order.

Genes (17): DNAH1, CCR8, MTSS2, HERC2, PLEKHG7, CTSE, ECHDC3, ZNF362, NBPF15, ARHGEF11, IGFBP5, CCT3, ARFGEF2, ZNF831, HNRNPH1, EFHC1, KLF18
Column: CAM4-13-e7394-s001.docx-3-Gene_Symbol

Genes (10): LMO2, ROS1, CNTRL, RAD51B, ESR1, MET, KMT2A, CLTCL1, ERBB4, POT1
Column: CAM4-13-e7394-s001.docx-4-Gene_Symbol; CAM4-13-e7394-s001.docx-4-NCG_cancerdrivers_Gene; CAM4-13-e7394-s001.docx-4-Cosmic_CancerGeneCensus_Gene

Genes (6): MET, RAD51B, LMO2, KMT2A, ESR1, ROS1
Column: CAM4-13-e7394-s001.docx-4-OncoKB_Cancer_Drug_Gene

Genes (10): ARID5B, CLASP2, TMEM117, SLC26A8, DENND6B, TAF2, SLCO1B3-SLCO1B7, NLK, CTNNA3, DCTN1
Column: CAM4-13-e7394-s001.docx-5-Gene_Symbol

Genes (9): WT1, GNAS, PAX7, MB21D2, ADGRA2, SIX1, SLX4, RXRA, ZNF331
Column: CAM4-13-e7394-s001.docx-7-Gene_Name

Paper: PMC11226725
